Source: Rummagene, which extracts columns of genes from supplementary tables. Genes are given as human symbols even where the study used another organism, and not in the table's order.

Genes (1688): WFS1, SCUBE1, ZBTB49, LETM1, RREB1, ANAPC7, TMEM247, ZBTB6, CACNG3, UGGT1, SLC35G1, CXCR3, FAHD1, RPN2, DEFB105A, DNAAF9, UCK2, CTBP1, DENND5A, PLXNA4, MRPL47, EMX2, ACADVL, PSMD14, MAP3K20, ADAMTS10, SLC61A1, CLPTM1L, CAPNS2, OTX1, OR2A42, RNPEPL1, MMD, FGFR2, RETN, ETV3, ARHGAP35, TMEM158, AOC3, ERLIN1, OR51A2, MAPKAP1, CTSD, ATL3, UBL7, HOXD13, CMTM4, ANKRD27, CASTOR2, ZNF358, OPRD1, ICMT, AK1, ABCC6, ANKDD1A, MAS1L, LCE1B, MBNL1, ZNF544, TFPT, SLC35F1, AKR1C3, TAOK1, XPOT, RPS6KB2, OR51F1, ACOT13, PPIB, CTSF, ENG, AKR1B15, KLHDC8B, CENPN, NAA25, WBP1L, OR13J1, CDYL2, PLEK2, TSLIG3A, PSMD8, LY6K, AVP, TMEM120B, LRFN3, HPD, STARD7, SUMO3, TRUB2, GFM2, CRIP2, VPS13D, INVS, H2BC12, MFGE8, ZNF260, NDUFB7, APBB2, BCL7B, FBXW2, PDXP, CALM1, DEGS2, MAGEC2, ITPK1, RHOC, CHMP7, KRTAP1-1, LARP1, STYK1, NACC1, PYDC2, PYGL, MTOR, PAQR4, SDR42E2, EFNB1, LEPROTL1, ALG11, SEC31A, RAB6B, REEP6, ENHO, ACTBL2, FCMR, SETD7, CIB1, FAM177A1, PGK1, BCR, SLC1A1, MRI1, SOS1, RAB30, MLH3, MRPL54, MTCH2, GALR2, BIK, RAB1B, NGRN, EXOSC6, RFFL, GNG2, TNPO1, RBPMS2, DDIT3, NAXD, PLXND1, ZFHX3, HAGH, NKAPL, GFOD2, UBE2QL1, EEPD1, RHOA, FAR2, SLC24A3, POU5F1B, DEFB135, CEBPA, DYNLL1, HEBP1, PSMD13, OR2J3, CBR1, L3HYPDH, NPLOC4, LRRC59, PFN1, ATP5F1E, FADS3, TENT5B, BRI3BP, DOP1B, PTDSS1, PEDS1, SP5, SH3BP4, FKBPL, KDELR2, GOLGA5, CARD16, GOT2, SOX17, TSEN15, LY86, MYO1C, RHOD, MEAK7, ACSF2, HSPG2, OR10G3, FAM20B, BTBD6, DAB2IP, TACO1, NIF3L1, KAZN, ALG1, DHDDS, OR10G9, EHD2, AMER1, PTDSS2, NEURL3, PDZD2, AURKAIP1, COBLL1, DEFA4, SCO1, OR2K2, DLEC1, PTPRJ, OXT, SLC29A1, SLC9D1, ADM2, TDRD6, ZNF106, MRGPRE, APEX2, LHB, ROMO1, DAD1, BHMT2, CCNB1, UNC13B, SIVA1, TSPAN15, COX8A, OR4F29, CD151, SMAD6, NAV3, LIPE, RNH1, KATNAL2, BMP2K, RRP36, TLN1, CAPNS1, TMEM175, PRKDC, CLCN4, LNPEP, BLTP2, ALAS1, DGKZ, ZNF778, ZNF229, ANKRD9, SLC29A2, MKKS, TRIM16, RAB5C, CCNA2, SMPD1, POLH, DUSP14, RASSF3, C13orf42, ZNF771, TMCC1, AMPD3, MTERF3, NCLN, TAX1BP3, MSTO1, ATP5MC1, METTL1, RHCG, LYNX1, MRAP, FCN3, ARHGAP21, PGM1, PDE8B, ZNF280B, DDR2, CEBPE, H2AC17, EGFL6, SPR, DYNLT4, PLXNA1, GRN, OR5T2, TESK1, COX6A2, IL17C, PDSS2, P2RX6, KRTAP10-9, EXOC2, IGF2R, OTUD7B, ASPNAT, PGP, TXNL4A, B4GALT5, CSTF2, HACL1, CSTB, ELAVL1, FAM151B, INPP5K, OR5A2, OAF, ENDOG, PRR22, TPST2, ATP5F1D, ART4, TMEM140, TMBIM6, SLC38A12, SPECC1L, AKAP19, ANXA5, COX6B1, TMEM164, DBX2, CARS2, NUP107, RETSAT, PAQR9, KCNK18, OR4B1, TENM4, FLNA, SLC35B4, SEMA7A, WDR18, TRUB1, PGCKA1, CNGA4, TLR10, POLR3B, OST4, CLPB, OPLAH, SLC5A12, SOST, FDX1, SULT1A1, CAVIN3, ULK2, LTBP2, UNC13C, ACAD9, TAAR9, SLC60A2, FOXL2, SYT16, MRPL55, RAB9A, INSM2, LAIR2, EPPK1, LAMB2, PARD6B, ACADS, HTR1B, BCL2L11, PCDHB8, ALDH18A1, CENPB, TIMM23, PCDH12, ADAMTS12, STEAP3, PAK1IP1, TMEM223, COMMD4, ANKRD30A, ATP5PO, KLHL18, ERI1, ZIK1, GTF2E1, GJD3, FERRY3, RRBP1, DAAM1, AAR2, MORC2, TGM7, CUEDC2, SPRING1, OR4K5, NPBWR1, MYADML2, CCND3, ILK, GOSR2, GAPDH, STX6, EI24, NEUROG1, TTL, MRPL3, TIGD5, NDRG3, RHOV, AFAP1, MAN2B2, CARS1, ZNHIT1, GRIN2B, SCPEP1, SELENOW, KRT79, CFAP126, THUMPD3, FGF11, TMED2, OR5D14, CCDC71, TMEM187, GRB2, C2CD4C, CTIF, OR5D18, NOTCH3, GSPT1, NRBF2, GPN1, SLC30A6, MRPL15, SDHA, TLN2, AKTIP, MTMR12, USP10, TMEM54, CLIP1, ABCB10, ACO2, POU4F1, NPPB, COPE, DPP3, MRPS34, POP5, PREB, MAP2K1, OR1M1, TMEM259, EXOSC4, ADAMTS2, HIVEP3, NAGLU, KRTAP12-4, DEFB1, HIPK2, GTF3C3, ATP5MF, TFCP2L1, ERVV-2, GORASP2, RBFOX3, TFDP1, VKORC1, DSTN, SMC4, C18orf32, STS, PRSS54, PANK3, ALDH4A1, MFN2, CFL1, DMPK, ISOC2, CAP1, UHMK1, SEC23B, PSMC4, UNG, EHBP1, CMC2, CD99L2, PIP4K2B, GNB1, RRAS, TMEM268, HEATR5A, MXRA5, PEG10, FLOT1, ENOX2, TMX2, METTL3, TBX3, KPNA6, RABIF, ARHGAP20, ISG15, P4HB, SLC35E1, ZFYVE26, RABAC1, ZG16B, PSAT1, SURF4, H3C3, OR5B21, TP53TG5, AKT1, TLCD4, AIG1, CDK7, TIMM8A, WIPI1, ELOVL1, SLC46A1, ADAMTS5, SEMA3G, CLIP3, SEPTIN11, FOXP4, REPIN1, MGMT, EIF2S2, ORMDL1, WDR77, UBR4, GNA12, RIMKLA, NTN5, P2RY2, AARS1, GFPT1, PTPRM, ZNF462, ZNF135, NDUFS8, MRPL17, SEC61A1, TTC13, KLHL38, DOCK7, RTL8C, CYREN, ITPR2, NUDT14, TLE2, SLC39A11, RDH5, EIF3CL, MSC, KRTAP25-1, CLCN7, C19orf73, HTT, PLA2R1, TMEM132D, SNAP29, ZNF385A, UQCC2, SUGP2, NOMO3, DICER1, RAD52, URB2, PLXNB2, NEURL1B, OR1J1, OR52L1, SAA1, SNX16, ATG9A, FNDC10, EYA2, ATP6V1F, GPX5, PTK2B, CCDC80, URAD, CIAPIN1, ACTR1A, PPIC, KCND2, MCAM, LTBR, MRPS11, SGK2, JOSD2, SLAIN2, SYNPO, OXCT2, CRAT, PHB1, IFNL2, SLC9A7, PPP1R9A, ZNF705G, LDLRAD4, CYB5R3, EXD2, KRTAP12-2, NACC2, FOXC1, STAC, PKDREJ, MECR, SLC25A2, TRAFD1, ABCB6, TBC1D4, OR1L4, SFN, POPDC3, FOXQ1, CYP7B1, GID4, COQ9, PIKFYVE, THSD7B, CDK5, NOTCH1, SERINC2, ANGPT1, SH2D4A, PIGL, NPR3, IL17REL, TPD52L3, NLRP9, ATR, DEGS1, DNAAF10, VPREB3, BEST1, SLC25A30, PIP5K1C, SAYSD1, DHRS11, PGBD4, BIVM, TLNRD1, TNPO2, BLVRA, PSMB6, CRTAP, LCE3A, RMDN3, CRABP1, FZD4, BAD, OR2T4, ZDHHC3, MAL, RMDN1, LCE2A, TMEM139, ZNF35, GJC2, AQP4, RGN, NTSR2, CYB561A3, ZNF154, ARPP19, ALKBH2, SMYD2, CCND1, LUZP4, ERI3, BTD, GEMIN5, KLHL42, GOLGA3, TAS2R3, ZNF26, RFWD3, H2BC1, PPP1R16B, LEP, GLYR1, SLFNL1, AREL1, ARFIP2, SPATA9, DEFB113, SLITRK6, SRPX2, PRICKLE4, IER5L, LCE3B, SPINT4, NNT, HAVCR2, SPIRE1, TRIM8, OR2AJ1, CLDN23, LSM10, POLR1A, OPN1SW, ZDHHC20, USP17L30, MRPL34, SRPRB, NUP205, IPPK, CTSZ, PSMB5, ARHGAP31, PLIN4, TSTD1, ANXA6, BMP2, PALM2AKAP2, TEX2, ATP6AP1, CEP170B, ECHDC3, USP17L2, OR51A4, PRCD, NCOA6, ARHGEF35, MTF1, LPAR2, SLC22A12, PFN3, LPIN3, TAAR1, HSPA13, TNFRSF11B, ATP6V0E2, GLRX2, STIM1, TST, CCSER2, SPG21, SAMD5, CAB39, PLEKHA1, SRM, NAV1, RHBDD2, TACSTD2, SLC2A8, G6PC3, MAP7D1, STK38, S100A4, TUBG2, CD164L2, AGPAT2, SLC39A9, ANGPT4, RABGGTA, CDC42BPB, MAL2, DUSP8, MSRB2, TPGS2, OCSTAMP, KCNK3, KIR2DL4, DHRS7B, ENO1, CHCHD1, MSMO1, VCP, PCOLCE2, LAMB3, RTN4RL1, COL3A1, DYNC1LI2, PIMREG, CD248, HLCS, CSDE1, SMIM45, CYP8B1, MID1, TK2, CTAGE1, NOMO1, ARMC6, SCX, OR14C36, CIAO1, OSBPL11, ZHX1, GJA8, SOCS4, SCYL1, KRTAP20-4, CBY3, MYO5A, VKORC1L1, PRAMEF14, LGALS1, GDPD5, PNMA1, TLE5, EPDR1, HSPA12A, PABIR1, DDTL, YIPF2, AKIRIN2, BORA, GJA4, CACNA2D1, MICAL2, ACOT2, OR5H2, DUS2, VANGL1, PBDC1, SCUBE2, KCNE5, CALB2, TBXA2R, FOXN3, ANO10, KRTAP21-2, SLC35C1, DIXDC1, TEKT5, GPER1, MYORG, ARMCX3, POLR3H, ZDHHC2, UBA1, SELENOT, EIPR1, AAK1, MAPK3, CPT2, SVEP1, MN1, UBE2D4, ETV6, N4BP1, TXNDC17, ZKSCAN4, FAM43A, CHI3L1, VMA12, ARHGAP29, ACTN1, SMG5, SOWAHC, GPR3, UBE2K, ZNF419, C1GALT1C1, CES1, COL6A2, CD52, INTS5, BST1, TRARG1, ANKFY1, FSHB, TMEM8B, SLC32A1, SLC33A1, UBALD1, USP35, CORO1C, FRY, C17orf100, IGFL4, MTFMT, COX15, LRRTM4, ATP6V0D1, MRM1, AGPAT3, NFE2L1, MFAP3L, MMP28, IDH2, ZMPSTE24, UBQLNL, KANK4, AHCYL1, KCTD20, OR52E6, TUBG1, SLC39A10, DPAGT1, NDUFA11, NEUROG2, RAD23B, MAP1B, POU5F2, OR2G3, PSMA5, TIGAR, ADAM12, C14orf132, NR2E3, PPIL1, NAT9, DUSP10, ERGIC1, GPX4, CREB3, SCRT2, ZDHHC16, S100A3, CCT5, MAGEF1, EIF5AL1, FOXI3, KIAA1191, DPP8, ST3GAL4, SLX1A, PWP1, SLC25A20, COPG1, LCE3C, DEFB103A, MGST3, CCL1, EPB41, FAF2, MAP3K13, AJM1, COLGALT1, AFG1L, HORMAD2, ZNF773, EMC8, PLPP1, USP17L23, DIRAS2, TIMM50, PFKM, MAGED1, USP46, ZNF382, PEBP1, EFEMP2, COG2, COL11A1, TRAF3, CES2, INTS9, FAM47A, STAT1, ISOC1, ITIH5, PCDHGB5, PRR14L, IDE, OGFOD1, TBC1D24, C1orf52, MED8, SMG9, CDK5R2, TTC7B, ASB12, C8orf76, DAG1, C7orf33, MRFAP1L1, STK38L, TRIM15, PRDX1, ERCC1, UBE3C, ZNF518A, TGOLN2, PSAP, EIF2B3, SIAH2, ETFB, MYCBP2, HPS5, LZTR1, ITPRIPL2, KXD1, RBP4, SERP2, PCSK7, KRT39, PSMB3, HEG1, CD320, TIMM13, CTAGE9, ITGA6, DNASE2, SETD3, MSANTD4, KNOP1, ADCY5, CPA4, AHCY, TMED6, SEC61B, TOR1A, KRTAP10-8, SCFD2, PXDC1, PRPF4, GLOD4, ALDH5A1, AQP11, SPMIP10, LRP6, RNF14, SFXN4, ENPP4, VAT1, PABPC4L, CKMT2, RNF141, ACO1, MAP3K1, TAF13, SIGLEC7, GSTK1, STX2, LAIR1, HHEX, TRAPPC4, KIAA1958, XPO7, CIAO2B, FAT1, NUMBL, MAN1A2, CALHM5, PSENEN, MYLK, RNF6, SLC16A2, CSPG4, NARS1, PSMD3, TPD52L2, WSCD1, PCYT1A, SLC39A7, COX7A1, APRT, NOMO2, MLF2, KDM4A, ST6GALNAC4, TMEM69, ALG9, MVP, EIF2AK4, AJUBA, ANAPC5, CAVIN4, ZNF71, CAPZA3, FAM90A23, ICAM3, MGLL, SNX33, PSMC2, ZNF219, ANXA2, COMT, RNF34, DDX19A, EIF3C, SUSD1, PTPRF, MALL, PIK3R4, DNPH1, FAT2, CLN8, CPNE2, RNF168, CTSA, REM1, NAA40, CCDC85B, FGF1, BICD2, C9orf40, GASK1B, ATP2B4, STRN, VGLL3, KRTAP10-11, GDF15, MYL12A, OR1D5, HADHB, ABHD4, QKI, BOLA2, LONP1, DGAT2, CDR2L, DEFB4B, RC3H2, DPT, PLA2G12B, SLC33A2, ANKRD35, UBE2L3, OR2A7, ATP6V0E1, SIRAL1, KEAP1, PPA1, AP3D1, CLMP, IARS1, POLR1B, SPRYD4, CYB5R1, TMED9, GGH, SLC41A2, KLF14, TOMM40L, HYOU1, CBR3, TSBP1, TMCC3, CLU, ZNF507, TMEM218, DEFB132, DDIT4L, EBI3, OR5V1, TMEM182, GPR135, CAAP1, NBEAL1, ZNF648, FAM171A2, TM9SF4, PTPRS, IMMT, POPDC1, PROB1, DTX4, ACOT6, MACF1, NCSTN, FZD5, ZNF239, PRMT6, NUCB1, TGFBR2, ID1, SERPINH1, PSMD7, DDB1, ABCC1, FEM1B, GPI, NDUFA7, EXOC4, MTURN, MYOT, SLC52A2, DCTN2, MYRFL, USP5, NDUFV3, PLEKHM3, KIAA1671, AP4E1, OR4C12, OR2V1, AMFR, PRRG1, ITGB5, TRAK2, C10orf53, KLHL5, BOK, B4GALT2, AQP3, GPR39, CRYBA4, AIFM2, COL5A2, PIGZ, SND1, OR7D2, UBP1, AP2M1, KRTAP6-2, PINK1, CLEC3B, SMIM14, BPIFB2, GPLD1, FXN, PRAMEF8, AHNAK, HTRA1, TMEM181, RAP2B, CDKN2B, AIMP2, HSPA9, ARHGEF37, IL17D, H1-4, SYNC, LASP1NB, NQO2, ENTPD5, DCTPP1, GSTT1, FIG4, PKM, OR52M1, WASF3, GPR15LG, CEP104, SERPINF1, SPIRE2, ST8SIA3, RPRD1A, KIF5B, NQO1, URB1, PIR, TIMM10B, CLTC, MS4A6E, TMEM138, THAP11, KRTAP3-1, OR6Y1, TSFM, LYSMD1, TAF10, FASTKD1, COPB1, ASB8, ZNF705D, FBXL2, APOA5, ADAMTS18, HPS6, LPAR3, STOX2, SHOX2, TMEM254, PAM, RAB5IF, CCIN, CALU, ANXA11, PURB, C11orf24, SF3B5, TBC1D16, LARS1, NDST1, BANK1, GSTP1, SNX17, DIPK1B, STT3A, MYOD1, PLPP7, PRAMEF10, RNF126, ZDHHC24, RGL1, MRPL24, POU3F1, MAST3, ZYG11B, GPX1, UBALD2, PLAC9, KRT35, TNMD, CYP27C1, PHETA2, RNF111, TRAPPC5, BCL9L, PDCL3, SLCO2A1, DHH, MRPL53, STK40, ILRUN, MOGAT2, CYFIP1, STXBP5, SACK1D, TMEM102, NATD1, DOHH, REXO2, ZFP3, HGH1, ZBED4, OR5AC2, SLC35B3, OR11H6, ANKRD52, SLC25A19, TMEM86B, SPON1, PRDX2, PRAMEF13, TTI1, TAS2R16, MAN2A2, ARHGAP42, EHD4, ZNF740, TMEM127, NDUFAF1, AMIGO1, ARF4, SLC25A51, FAM114A1, HMBS, LAMP1, GAN, METTL8, SIM1, CHST12, LOXL2, SLC31A1, IDH3A, SLC26A2, SHMT2, MBTPS1, YWHAG, PALLD, RPA1, ANXA7, CYBA, INSL4, DTD2, NLN, ELAC2, OR3A1, AKR1C4, PRORP, NPBWR2, ALG2, CYB561D2, ACOX3, MYEOV, RPS26, EIF6, EXT2, PTPRU, FNTB, CFAP184, DHX32, HDHD2, XKR7, PLBD2, DYNC1H1, EDDM3B, ADPRH, DMBX1, GNG12, DIS3L, COL6A1, SFRP5, LRRC10B, SURF1, ARFGEF2, SLC25A37, ZNF407, SPTAN1, PSMD2, SCRT1, SLC29A4, OR10Z1, NUDT8, ACTN4, CACNG6, EGLN1, HS6ST3, KCTD10, KRTAP10-3, TUBB2B, TIPE1, TLCD3A, PTRH1, TMEM151A, ELOB, PLLP, DTL, DMTN, ACAA2, GALNT1, IVD, NRP2, GAPVD1, DCAF1, ENAH, SPDEF, YIPF5, PERM1, KBTBD4, ATP2C1, XPO6, EEA1, TMEM62, TRAK1, SKP2, OGDH, FITM2, TMEM33, NCBP2AS2, OCEL1, PSMB2, COL27A1, PGRMC2, PHLDA2, DARS2, MINPP1, BCAP31, KRTAP19-8, NDRG2, GP9, SPATA2, TMEM250, S100P, OR52D1, CYTL1, PBOV1, TMEM238, KRTAP9-9, SCARB1, KIAA2013, PPFIA1, LTBP3, MAP1S, KLHL9, ASIP, KCNK15, FSTL3, OR52B6, SEMA6D, NOP10, EDEM3, STK17A, TULP4, ABCF2, YIF1A, QDPR, TALDO1, ZFYVE9, ANGPTL7, SLC39A6, DNM1L, MAPRE3, DDX53, ARHGEF40, MYL6, NAXE, BBLN, RND2, IL17RE, CARHSP1, KCNF1, PHOX2A, PSMD9, FAM171A1, TRIM27, MDFIC, EFEMP1, ITGAV, OR6C4, GLIS2, OR2T2, DEFB114, TLCD2, TMEM129, NDUFAF5, MPRIP, KRTAP22-1, ARHGDIA, KRT1, C1QBP, SRD5A3, DRD1, TXNRD1, KTI12, ADCK1, OSGEPL1, GABRA3, F8A2, ATP13A2, NAPA, IL10RB, MMP12, PRADC1, HOXB9, ZNF319, WWC2, PGAM1, SLC38A10, GRB14, SLC30A1, OR10A6, FBLL1, EFNA5, DCTN5, TFE3, NXNL1, TSHZ2, TNS3, LCE1F, NIPA2, KPNA3, CALR, TINAGL1, MARCHF2, CFAP47, TMEM214, CRIM1, COQ6, CTRL, UCHL1, TUBB4B, SEC23A, SMAD3, UTP25, SOD3, DEF8, SLC35A4, TMED8, SPINT3, SLC38A7, SSH2, PRELID1, CNTNAP2, ZNF777, POMGNT1, MARVELD1, PEA15, SPINK1, TUBB2A, PSMD1, GPR33, KIF1C, TYW1, TBC1D9, INSL6, OR51B6, TAC4, MAP4, GFM1, MLEC, SHISAL1, SLC22A4, CDH20, CDK2AP1, TUG1, ZCCHC24, BLOC1S3, PEF1, YKT6, HPDL, CXCR1, NTAN1, SLC27A4, MRGPRD, B3GALT4, B3GAT2, KRTAP10-5, CCN5, KPNA1, UQCR11, DDX6, AGFG1, COQ7, NMT2, RPN1, NUAK1, SERPINA4, VN1R1, OR9A4, KIF4B, PCBP1, GABARAPL2, CATSPER2, VPREB1, METTL13, EPB41L1, CTTN, VLDLR, ADAMTS15, TPBGL, PTPN11, USP31, COPA, NPPC, LOX, ARMCX6, GLB1, PLA2G4A, MMACHC, OR2B3, CDC14B, MEGF9, ATP5MC3, SLC25A45, PPP2R2C, SNAPC5, MAPT, ARSA, OR14K1, MYL9, RSRC1, PARD3B, ZNF550, UBTD2, JMJD8, OR10A5, TMEM38A, USP4, RALBP1, LHCGR, CTDP1, FAM220A, GALNT2, GSR, OR10Q1, WDR7, TP53I11, TBL3, AS3MT, GDE1, FADD, PRDX3, OR12D3, SLIT2, ASAH1, CYP1A2, ABCC3, LRBA, DCBLD2, PISD, TMEM87B, GCNT2, SDHAF3, NEK6, SLC7A4, GNA11, EPRS1, PPIP5K1, C16orf46, CRK, CDK12, CHRNB2, M1AP, PGD, GP5, CAVIN1, POFUT1, GIT2, TRIM67, SPTBN1, KLHDC7A, PNPO, SEMA3C, CSTF3, EPHB2, TNFSF14, MBD2, VN1R4, NUP188, SPN, CYP11A1
Column: 41467_2023_43080_MOESM4_ESM.xlsx-Figure_1-Unnamed_22
Caption: Source Data

Paper: PMC10640548 (part 3 of 3)
